Paper: PMC9823135
Gene lists read by software from the paper's tables and supplementary files (Rummagene). Names were converted to human gene symbols, whatever the organism studied; row order is not kept.

Column: mmc3.xlsx-Shared_leading_edge_genes-CELL_CHEMOTAXIS
Caption: respectively were dominantly clustered in ontologies related to “Immune regulation,” “migration/chemotaxis,” and “Interleukin production” (**Table S6**)  Table S6. Gene set enrichment analysis comparing HF-fed male and female EC with aged male and female EC, related to Figure 6
Genes (13): RIN3 CCL23 CORO1A RAC2 S100A9 PF4 CXCL12 ACKR2 LGALS3 CXCL3 LBP HSPB1 FCER1G

Column: mmc3.xlsx-Shared_leading_edge_genes-CHEMOKINE_PRODUCTION
Genes (7): CHIA LILRB4 S100A9 HMOX1 LPL IL1B LBP

Column: mmc3.xlsx-Shared_leading_edge_genes-IL6_PRODUCTION
Genes (9): LBP CYBA LPL IL1B CAPN2 IL6 TYROBP LILRB4 CD36

Column: mmc3.xlsx-Shared_leading_edge_genes-LEUKOCYTE_CELL_CELL_ADHESION
Genes (11): FGL2 IL1B RAC2 LGALS3 CORO1A PNP SELPLG IL4R S100A9 LILRB4 CXCL12

Column: mmc3.xlsx-Shared_leading_edge_genes-POS_REG_OF_ROS_METABOLIC_PROCESS
Genes (6): PDGFB DDAH1 CD36 TYROBP CYBA IL1B

Column: mmc3.xlsx-Shared_leading_edge_genes-REG_INFLAMMATORY_RESPONSE
Genes (11): IL1B FABP4 TNFRSF1A LBP WFDC1 S100A9 LPL PPARG IL6 MGLL SEMA7A

Column: mmc3.xlsx-Shared_leading_edge_genes-TNF_SUPERFAMILY_CYTOKINE_PROD
Genes (10): CYBA LPL PF4 SIRPA LBP HSPB1 TYROBP CD36 IL6 IFNGR1

Column: mmc3.xlsx-Shared_leading_edge_genes-DNA_CONFORMATION_CHANGE
Genes (14): SET DHX9 TOP1 NPM1 HMGB1 ATRX RAD50 HMGB3 CHD6 H1-4 RESF1 DDX3X H1-0 RSF1

Column: mmc3.xlsx-Shared_leading_edge_genes-CHROMATIN_REMODELING_CHROMATIN_ASSEMBLY_DISASSEMBLY
Genes (10): HMGB1 RSF1 SET SUPT16H SMARCC1 NPM1 H1-4 RESF1 H1-0 ATRX
